Source: Rummagene, which extracts columns of genes from supplementary tables. Genes are given as human symbols even where the study used another organism, and not in the table's order.

Genes (7): CXCL10 CXCL9 IL10 IL13 IL17A IL31 IL6R
Column: mmc1.pdf-0-Unnamed_0

Paper: PMC10276899
